Paper: PMC5440673
Source: Rummagene, which extracts columns of genes from supplementary tables. Genes are given as human symbols even where the study used another organism, and not in the table's order.

Column: ncomms15321-s8.xlsx-All-NAME
Caption: Supplementary Data 3List of transcription factors identified as potentially binding to the motifs obtained by ChIP-seq analysis in CAL51 WT cells
Genes (238): TCF3, PKNOX1, TFCP2, MGA, CENPB, TEAD3, MYF6, MAFG, REL, TBX15, ETV4, YY1, KLF13, GRHL1, TBX19, TBXT, NRF1, PPARG, NFAT5, ESR1, HSF1, RORA, ESRRB, RFX5, EGR4, GLIS2, HEY1, SREBF2, DUXA, EHF, GATA2, MYBL2, SNAI2, TBX20, SP2, PBX1, MEIS3, SOX9, ELK4, MSC, FLI1, ATF4, TBX4, TP53, MTF1, USF1, RELA, MNT, NFYB, PAX1, RHOXF1, SOX8, TFAP4, ZBTB7A, EN2, RUNX1, CREB3, DMRT3, EGR1, ELF1, FOXH1, NR3C2, KLF5, ZNF740, FOS, HNF4G, TFAP2C, BATF3, SPI1, TGIF2, PROX1, NFKB2, ESRRA, RUNX3, SOX21, TBX5, TBX2, TFAP2A, MAX, EGR3, NKX3-2, RREB1, E2F6, GABPA, IRF2, INSM1, HMBOX1, MLXIPL, ZBTB33, NFIX, HEY2, ELF4, FIGLA, TP63, TFEC, ELF5, JDP2, BCL6B, BHLHE41, HIC2, NKX2-8, ZNF143, NFATC2, TFAP2B, E2F7, TEAD4, ETV3, SPIC, NFE2L2, JUNB, ELK1, ETS1, PLAG1, HINFP, MYBL1, ZBED1, E2F4, TGIF1, NHLH1, NFYA, HNF4A, ELK3, HOXA2, RXRG, USF2, ZBTB7B, SREBF1, NR2F1, IRF8, ZBTB18, CREB1, CTCF, NFATC1, ETV2, IRF9, SCRT2, SOX10, ZIC4, JUN, XBP1, TCF4, HES7, SP1, ZEB1, PAX9, EOMES, SPIB, JUND, ETV5, AR, E2F3, ZNF354C, MEOX1, ETV6, NFIC, SPDEF, ATF7, GATA5, ZIC1, HES5, CREB3L1, MEIS2, PAX5, NEUROD2, TBX21, FOXC1, GLIS1, PRDM1, ERG, MEIS1, ID4, SP8, FOXP1, RFX3, NFIA, HSF2, SCRT1, NFE2, MAFF, GATA3, MAFK, ZIC3, E2F8, TCF7L2, E2F1, SP3, NR3C1, GLI2, STAT1, FOSL2, NFKB1, CLOCK, FEV, ERF, EBF1, KLF14, TFEB, SOX4, SMAD3, FOSL1, NFATC3, GCM1, TP73, NRL, MZF1, IRF1, TFE3, RXRB, YY2, E2F2, ELF3, SP4, LEF1, NKX2-3, NR4A2, RFX2, HSF4, TBR1, KLF16, GCM2, MLX, STAT3, RUNX2, EGR2, RFX4, BHLHE40, ZNF263, NR2C2, ETV1, REST, PKNOX2, GLIS3, RARA, TBX1, ZBTB7C, ESR2, TEAD1, THAP1

Column: ncomms15321-s8.xlsx-pval_0_05-Supplementary_Data_3_-_List_of_transcription_factors_identified_as_potentially_binding_to_the_motifs_obtained_by_ChIP-seq_analysis_in_CAL51_WT_cells
Caption: Supplementary Data 3List of transcription factors identified as potentially binding to the motifs obtained by ChIP-seq analysis in CAL51 WT cells
Genes (167): TFAP2A, ID4, MLX, NR3C2, SP3, E2F1, ZBTB7A, RFX2, TCF4, ZEB1, REST, CREB3, NFKB2, ZIC3, RELA, JUNB, INSM1, ELF3, KLF13, ZNF263, EGR2, ZBTB33, ZNF354C, NFATC1, ETV1, SREBF1, RUNX1, EHF, CREB1, HNF4G, PAX9, TFEC, RXRG, NHLH1, SCRT2, XBP1, SP1, PLAG1, NRF1, NFYA, HIC2, YY2, ESR1, ZBTB7C, EGR3, TFCP2, TBR1, E2F6, E2F3, TBX21, TFAP4, SP8, NFATC2, PAX5, NFE2L2, SCRT1, TFE3, ZBTB7B, SREBF2, HES7, NR2F1, ELK4, ESR2, AR, YY1, TBX2, THAP1, KLF14, ETV5, TFAP2B, ELF5, ZBTB18, MEIS3, FIGLA, MAX, MNT, RFX5, MTF1, ETS1, HEY1, EBF1, TBX15, HEY2, BATF3, SP4, NFIC, EGR4, GCM2, SMAD3, TBX1, HSF1, TP63, E2F4, FOSL1, TP53, RREB1, FLI1, TBX4, SP2, TCF3, RUNX2, ETV4, KLF16, NR4A2, EOMES, ERG, ETV3, ZNF740, ELK3, FEV, ELK1, ZNF143, EGR1, ZIC4, GLIS2, ETV2, TP73, GLIS3, BHLHE40, NR2C2, ZIC1, HES5, NFATC3, NR3C1, E2F7, ETV6, ELF4, FOSL2, E2F8, GLIS1, NFKB1, SPDEF, NFIA, NFIX, LEF1, MAFG, TBX5, TEAD1, MSC, HNF4A, RXRB, USF1, GABPA, MGA, ERF, GCM1, PAX1, TFAP2C, HSF4, REL, SNAI2, MYBL2, MLXIPL, PPARG, ELF1, KLF5, GLI2, SPI1, CTCF, ESRRA, NFYB, MZF1, RUNX3, TCF7L2, MEIS1, HINFP, CREB3L1

Column: ncomms15321-s6.xls-PAHS-146Z-Unnamed_2
Caption: Supplementary Data 1Full list of genes with the accession number analyzed by PCR arrays in AD-MSCs and CAL51 cells
Genes (89): WASL, MAPRE2, HGS, DSC2, TLN2, FLNB, CDH5, ACTN3, CTNNA3, IQGAP1, PKP1, PLPP3, AJAP1, PPL, NECTIN4, FLNA, FARP2, PERP, CBLL1, CTNND1, CDC42, WASF1, DNM1, NECTIN1, NOTCH4, CDH2, NECTIN3, NOTCH2, DNM2, CDSN, PNN, DLL1, CTNNA1, RALA, HPRT1, WAS, PKP2, PARD3, TJP1, DLG5, DSG2, MAPRE1, ACTN1, NECTIN2, GAPDH, PKP3, RPLP0, DOCK4, DSG4, DSG3, ACTN4, VCL, DSG1, NME1, ACTB, NOTCH3, CTNNB1, ARVCF, LMO7, NOTCH1, ACTN2, DSP, EXOC2, SSX2IP, ARF6, CDH4, CTNNA2, ANAPC1, CDH3, PKP4, P2RX6, CDH1, CSNK2A1, CDC27, JUP, SORBS1, RHOA, TLN1, ZYX, RAC1, BAIAP2, AFDN, DSC1, CSNK2B, PIK3CG, VEZT, CSNK2A2, DSC3, B2M

Column: ncomms15321-s6.xls-PAHS-013Z-Symbol
Caption: Supplementary Data 1Full list of genes with the accession number analyzed by PCR arrays in AD-MSCs and CAL51 cells
Genes (89): COL6A2, ITGAM, MMP9, SELL, ADAMTS13, ITGB3, LAMA2, ECM1, COL6A1, COL5A1, VCAN, ADAMTS1, COL12A1, MMP15, CTNND1, ITGA2, ITGA6, MMP10, THBS2, ITGA4, MMP3, CTNNB1, COL8A1, ITGB5, ITGAV, CNTN1, TIMP2, TNC, CCN2, VCAM1, MMP14, TGFBI, FN1, MMP13, ITGB1, MMP8, ITGB2, LAMB1, ITGA8, SGCE, SELP, ITGA5, CTNND2, SELE, ITGB4, ITGAL, LAMB3, SPARC, MMP16, LAMA1, COL4A2, THBS3, ITGA1, VTN, TIMP3, CTNNA1, NCAM1, ICAM1, ACTB, COL15A1, TIMP1, PECAM1, COL14A1, CDH1, ITGA7, COL16A1, ANOS1, COL11A1, HPRT1, MMP1, LAMA3, SPP1, THBS1, COL7A1, MMP11, B2M, HAS1, ITGA3, RPLP0, MMP7, CLEC3B, CD44, MMP2, ADAMTS8, SPG7, LAMC1, GAPDH, MMP12, COL1A1

Column: ncomms15321-s6.xls-PAHS-145Z-Symbol
Caption: Supplementary Data 1Full list of genes with the accession number analyzed by PCR arrays in AD-MSCs and CAL51 cells
Genes (89): AKT2, CRKL, RAC1, PRKCA, CRK, ILK, ITGA1, CAV1, ITGB6, ITGAM, DST, RPLP0, ITGA9, HPRT1, PLEC, ITGA7, ITGA5, SOS1, PXN, HRAS, DOCK1, GAPDH, DIAPH1, ACTB, FLNB, VAV1, CTNNB1, PAK1, GSK3B, AKT1, CAV2, ROCK1, SHC1, ACTN2, RAP1B, ITGA2B, ITGAL, FYN, RASGRF1, B2M, ITGA11, ARHGAP5, PARVB, ITGA2, PARVA, PIP5K1C, ZYX, PTEN, GRB2, PARVG, PRKCG, FLNA, CAPN2, ACTN4, ITGB5, PRKCB, ITGB4, SOS2, VAV2, ITGA8, ITGAV, PAK2, TLN1, RAF1, PAK3, VCL, SRC, RHOA, RAPGEF1, ITGA4, ITGA3, ITGB3, TNS1, CAV3, PTK2, PAK4, RAC2, PDPK1, ITGB2, BCAR1, ROCK2, AKT3, ITGA6, RAP1A, VASP, ITGAX, CDC42, ACTN1, ITGB1

Column: ncomms15321-s6.xls-PAHS-172Z-Symbol
Caption: Supplementary Data 1Full list of genes with the accession number analyzed by PCR arrays in AD-MSCs and CAL51 cells
Genes (88): PTPN14, WWC1, CRB3, FJX1, GPC5, STK3, HMCN1, POTEF, LPP, CRB2, TEAD4, TEAD3, LLGL1, MPDZ, AMOTL1, PRKCI, LIMD1, YAP1, AJUBA, TAOK1, ACTG1, ACTB, TEAD2, TSHZ1, DLG1, TP63, WNT1, MYC, MST1, WTIP, CCNE2, CSNK1E, RPLP0, RERE, NPHP4, LATS2, TJP2, RASSF2, YWHAE, STK4, TSHZ3, HPRT1, HIPK2, AMOTL2, MAPK10, ZDHHC18, FAT4, FAT2, MOB1A, PARD6G, CRB1, DVL2, DCHS2, CSNK1D, YWHAZ, LLGL2, YWHAB, AMOT, NF2, SAV1, PPP2R1A, LIX1L, PPP2CB, DIAPH2, LATS1, DCHS1, TAOK3, FAT3, FAT1, MOB1B, CASP3, GAPDH, TEAD1, B2M, YWHAQ, TSHZ2, MEIS1, CCNE1, RASSF4, PPP2R2D, PARD3, SMAD1, PRKCZ, SCRIB, TAOK2, PALS1, TJP1, WWTR1

Column: ncomms15321-s6.xls-PAHS-082Z-Symbol
Caption: Supplementary Data 1Full list of genes with the accession number analyzed by PCR arrays in AD-MSCs and CAL51 cells
Genes (89): NT5E, EGF, FUT4, IL6, SOX9, NGFR, PTK2, HDAC1, KAT2B, ENG, RUNX2, ANXA5, VIM, RPLP0, THY1, GDF15, CASP3, GTF3A, SMAD4, B2M, BMP7, COL1A1, TNF, SMURF2, FGF10, PTPRC, HGF, BMP4, WNT3A, ITGAX, IFNG, MCAM, FGF2, NES, ITGAV, TGFB3, VEGFA, INS, ANPEP, ACTB, GDF6, CD44, VCAM1, FZD9, ABCB1, MMP2, ALCAM, CTNNB1, HNF1A, IL10, LIF, ZFP42, ITGB1, TGFB1, BMP2, NOTCH1, GDF5, PPARG, PDGFRB, PIGS, HPRT1, SMURF1, KITLG, RHOA, JAG1, VWF, BDNF, GAPDH, TBX5, CSF3, ITGA6, BMP6, IGF1, SOX2, HAT1, ACTA2, POU5F1, FUT1, BGLAP, KDR, GDF7, NUDT6, IL1B, ICAM1, CSF2, ERBB2, SLC17A5, TERT, PROM1
